Source: Rummagene, which extracts columns of genes from supplementary tables. Genes are given as human symbols even where the study used another organism, and not in the table's order.

Genes (14): CNTN4, LIF, NKD1, EREG, AREG, NR4A3, FGFR3, MYCN, ZC3H12A, PTGS2, GFAP, RANBP3L, SOD2, NEFM
Column: jcm-09-00242.nxml--Gene
Caption: information of the top 10 upregulated genes in expression by RNA-seq were listed in **Table 3**  List of the top 10 upregulated genes in expression by RNA-sequencingULA/2DPTGS2AREGEREGGFAPNEFMNR4A3MYCNSOD2ZC3H12ALIFSF/2DRANBP3LNKD1CNTN4FGFR3

Paper: PMC7020027
